Gene lists read by software from the paper's tables and supplementary files (Rummagene). Names were converted to human gene symbols, whatever the organism studied; row order is not kept.

Genes (22): APOA1, APOA4, B2M, FGA, FUS, GCG, GSN, HNRNPA1, HNRNPA2B1, HNRNPDL, IAPP, LTF, LYZ, POMC, RIPK1, RIPK3, SAA1, SOD1, TARDBP, TCERG1, TGFBI, TTR
Column: media-9.xlsx-Sheet1-Supplementary_Table_2_Known_human_amyloids_used_in_Figure_2_analysis_We_include_the_collection_of_proteins_to_which_we_compared_the_NNK_sequences

Paper: PMC11275847
